Source: Rummagene, which extracts columns of genes from supplementary tables. Genes are given as human symbols even where the study used another organism, and not in the table's order.

Genes (62): MAP2K1, SMO, HNF1A, ROS1, PIK3CA, EZH2, NRAS, ERBB3, KRAS, SRC, MTOR, GNAS, SMAD4, VHL, BRAF, JAK3, FGFR1, DDR2, NPM1, KDR, FBXO7, ATM, HRAS, FLT3, FGFR2, JAK1, PDGFRA, FBXW7, FGFR3, MET, CTNNB1, STK11, ERBB4, KIT, CDH1, AR, PTPN11, CDK4, IDH1, NOTCH1, GNA11, ABL1, EGFR, TP53, JAK2, APC, RET, RAF1, IDH2, CDKN2A, PTEN, AKT1, MLH1, CSF1R, ESR1, ALK, ERBB2, MAP2K2, SMARCB1, RB1, GNAQ, MPL
Column: mmc1.docx-0-Unnamed_0
Caption: Lung Cancer Research Panel v2 (CLPv2, Thermo Fisher Scientific), an alternative targeted NGS panel (**Supplementary Table S1**)  Supplementary Table S1Comparison of Amplicon-Based Sequencing Assays for Hotspot Mutations

Paper: PMC5293722
